Paper: PMC12019401 (part 1 of 2)
Gene lists read by software from the paper's tables and supplementary files (Rummagene). Names were converted to human gene symbols, whatever the organism studied; row order is not kept.

Column: 41467_2025_59145_MOESM3_ESM.xlsx-Supplementary_Data_1-Supplementary_Data_1_Differentially_expressed_proteins; 41467_2025_59145_MOESM17_ESM.xlsx-Fig_S1c-Asy_vs_HC
Genes (49): ACTB, ACTC1, ACTN1, ALDOA, APMAP, APOA4, CALM1, CAPN1, CDH2, CRTAC1, DCDC1, F13A1, FAH, FCN2, FCN3, FERMT3, GOLM1, GP5, GRN, GSTO1, LDHA, LDHB, LGALS3BP, LILRA3, MAN1C1, MIF, P4HB, PF4, PKM, POTEF, PPBP, PPIA, PRDX1, RAB1B, RAP1A, SERPINA11, SERPINC1, SH3BGRL3, SPARC, SPP2, STXBP5, THBS1, TNXB, TPM4, VCL, WDR1, YWHAB, YWHAE, ZYX

Column: 41467_2025_59145_MOESM3_ESM.xlsx-Supplementary_Data_1-Unnamed_4; 41467_2025_59145_MOESM17_ESM.xlsx-Fig_S1d-Sy_vs_HC
Genes (60): ACTB, ACTC1, ACTN1, ALDOA, ANTXR1, APMAP, APOA4, CA1, CA2, CALM1, CAPN1, CDH2, CPN1, CRTAC1, DCDC1, F12, F13A1, FCN2, FCN3, FERMT3, FLNA, GP5, GSN, GSTO1, HBA2, HBB, HBD, HEG1, HPSE, LDHA, LDHB, MAN1C1, MIF, P4HB, PARK7, PEPD, PF4, PFN1, PKM, PLS3, POTEF, PPBP, PPIA, PRDX1, PRDX2, PRDX6, RAP1A, S100A8, S100A9, SPARC, SPP2, STXBP5, SUN3, THBS1, TMSB4X, TNXB, TPM4, VCL, YWHAB, YWHAE

Column: 41467_2025_59145_MOESM3_ESM.xlsx-Supplementary_Data_1-Unnamed_8; 41467_2025_59145_MOESM17_ESM.xlsx-Fig_S1f-Ancestral_vs_HC
Genes (68): ACSL4, ADAMTSL2, ANTXR1, APOC2, C9, CALR, CAT, CCL18, CD14, CD163, CFHR3, CFHR5, COMP, CORO1A, CRP, CRTAC1, CS, CTSD, CTSG, DDT, DEFA1B, ELANE, ENO1, FAH, FCGBP, GAPDH, GOLM1, GSR, HEG1, HP, HSP90B1, ICAM1, IGFBP2, IGFBP4, IGFBP6, ITIH3, ITM2B, KRT33A, LBP, LCP1, LGALS1, LMAN2, LRG1, LTA4H, MAN1C1, MBL2, MMP9, MRC1, OAF, ORM1, OSMR, PIGR, PON3, PSAP, QSOX2, RNASE1, S100A8, S100A9, SAA1, SAA4, SERPINA1, SERPINA10, SERPINA3, STXBP5, TIMP1, TKT, TNC, VWF

Column: 41467_2025_59145_MOESM3_ESM.xlsx-Supplementary_Data_1-Unnamed_12; 41467_2025_59145_MOESM17_ESM.xlsx-Fig_S1g-Ancestral_vs_Asy
Genes (73): ACTB, ACTC1, ACTN1, ACTR3, ANGPTL3, APMAP, APOA2, APOC2, C1S, C9, CALM1, CALR, CAPN1, CAVIN2, CCL14, CCL18, CFHR5, CPN1, CS, DEFA1B, DSG2, ECM1, F13A1, FCN2, FCN3, FERMT3, FGA, FGB, FGG, GP5, ICAM1, IGFBP6, ISLR, ITIH3, KRT33A, LBP, LGALS1, LGALS3BP, LMAN2, LRG1, MAN1A1, MASP2, MBL2, MMP9, MMRN1, MRC1, MYL6, NID1, ORM1, PF4, PIGR, POTEF, PPBP, RAP1A, SAA1, SAA4, SERPINC1, SFTPB, SPARC, ST13, THBS1, TIMP1, TKT, TNC, TPM4, VCL, VIM, VWF, WARS1, YWHAB, YWHAQ, YWHAZ, ZYX

Column: 41467_2025_59145_MOESM3_ESM.xlsx-Supplementary_Data_1-Unnamed_16; 41467_2025_59145_MOESM17_ESM.xlsx-Fig_S1h-Ancestral_vs_Sy
Genes (86): ACTB, ACTC1, ACTN1, ACTR3, ADAMTSL2, ANGPTL3, APMAP, C1S, C9, CALM1, CAPN1, CCL14, CCL18, CFHR3, CFHR5, CPN1, CS, CTSG, DCDC1, DEFA1B, DSG2, F12, F13A1, FCN2, FCN3, FERMT3, FGA, FGB, FGG, FLNA, GP5, H4C16, HPSE, ICAM1, IGFBP2, IGFBP6, ITIH3, KRT33A, LASP1, LBP, LCN2, LCP1, LGALS1, LMAN2, LRG1, MAN1A1, MASP2, MBL2, MIF, MMP9, MRC1, NID1, OAF, ORM1, OSMR, PARK7, PF4, PIGR, POTEF, PPBP, PPIB, PRL, PRNP, PSAP, PSMA3, PSMB1, QSOX2, RAP1A, RNASE1, SAA1, SAA2, SAA4, SERPINA3, SERPINC1, SFTPB, SPARC, THBS1, TIMP1, TNC, TPM4, VCL, VSIG4, VWF, WARS1, YWHAB, YWHAZ

Column: 41467_2025_59145_MOESM4_ESM.xlsx-Supplementary_Data_2-Supplementary_Data_2_Common_proteins_in_different_COVID-19_infected_individuals; 41467_2025_59145_MOESM17_ESM.xlsx-Fig_S1i-Only_Omi-Asy_v_s_HC
Genes (11): FAH, GOLM1, GRN, LGALS3BP, LILRA3, RAB1B, SERPINA11, SERPINC1, SH3BGRL3, WDR1, ZYX

Column: 41467_2025_59145_MOESM4_ESM.xlsx-Supplementary_Data_2-Unnamed_1; 41467_2025_59145_MOESM17_ESM.xlsx-Fig_S1i-Only_Omi-Sy_v_s_HC
Genes (22): ANTXR1, CA1, CA2, CPN1, F12, FLNA, GSN, HBA2, HBB, HBD, HEG1, HPSE, PARK7, PEPD, PFN1, PLS3, PRDX2, PRDX6, S100A8, S100A9, SUN3, TMSB4X

Column: 41467_2025_59145_MOESM4_ESM.xlsx-Supplementary_Data_2-Unnamed_2; 41467_2025_59145_MOESM17_ESM.xlsx-Fig_S1i-Omi-Asy_v_s_HC_AND_Omi-Sy_v_s_HC
Genes (38): ACTB, ACTC1, ACTN1, ALDOA, APMAP, APOA4, CALM1, CAPN1, CDH2, CRTAC1, DCDC1, F13A1, FCN2, FCN3, FERMT3, GP5, GSTO1, LDHA, LDHB, MAN1C1, MIF, P4HB, PF4, PKM, POTEF, PPBP, PPIA, PRDX1, RAP1A, SPARC, SPP2, STXBP5, THBS1, TNXB, TPM4, VCL, YWHAB, YWHAE

Column: 41467_2025_59145_MOESM4_ESM.xlsx-Supplementary_Data_2-Unnamed_4; 41467_2025_59145_MOESM17_ESM.xlsx-Fig_S1j-Only_Omi-Asy_v_s_HC
Genes (44): ACTB, ACTC1, ACTN1, ALDOA, APMAP, APOA4, CALM1, CAPN1, CDH2, DCDC1, F13A1, FCN2, FCN3, FERMT3, GP5, GRN, GSTO1, LDHA, LDHB, LGALS3BP, LILRA3, MIF, P4HB, PF4, PKM, POTEF, PPBP, PPIA, PRDX1, RAB1B, RAP1A, SERPINA11, SERPINC1, SH3BGRL3, SPARC, SPP2, THBS1, TNXB, TPM4, VCL, WDR1, YWHAB, YWHAE, ZYX

Column: 41467_2025_59145_MOESM4_ESM.xlsx-Supplementary_Data_2-Unnamed_5; 41467_2025_59145_MOESM17_ESM.xlsx-Fig_S1j-Only_Ancestral_vs_HC
Genes (63): ACSL4, ADAMTSL2, ANTXR1, APOC2, C9, CALR, CAT, CCL18, CD14, CD163, CFHR3, CFHR5, COMP, CORO1A, CRP, CS, CTSD, CTSG, DDT, DEFA1B, ELANE, ENO1, FCGBP, GAPDH, GSR, HEG1, HP, HSP90B1, ICAM1, IGFBP2, IGFBP4, IGFBP6, ITIH3, ITM2B, KRT33A, LBP, LCP1, LGALS1, LMAN2, LRG1, LTA4H, MBL2, MMP9, MRC1, OAF, ORM1, OSMR, PIGR, PON3, PSAP, QSOX2, RNASE1, S100A8, S100A9, SAA1, SAA4, SERPINA1, SERPINA10, SERPINA3, TIMP1, TKT, TNC, VWF

Column: 41467_2025_59145_MOESM4_ESM.xlsx-Supplementary_Data_2-Unnamed_6; 41467_2025_59145_MOESM17_ESM.xlsx-Fig_S1j-Omi-Asy_v_s_HC_AND_Ancestral_v_s_HC
Genes (5): CRTAC1, FAH, GOLM1, MAN1C1, STXBP5

Column: 41467_2025_59145_MOESM4_ESM.xlsx-Supplementary_Data_2-Unnamed_8; 41467_2025_59145_MOESM17_ESM.xlsx-Fig_S1k-Only_Omi-Sy_v_s_HC
Genes (53): ACTB, ACTC1, ACTN1, ALDOA, APMAP, APOA4, CA1, CA2, CALM1, CAPN1, CDH2, CPN1, DCDC1, F12, F13A1, FCN2, FCN3, FERMT3, FLNA, GP5, GSN, GSTO1, HBA2, HBB, HBD, HPSE, LDHA, LDHB, MIF, P4HB, PARK7, PEPD, PF4, PFN1, PKM, PLS3, POTEF, PPBP, PPIA, PRDX1, PRDX2, PRDX6, RAP1A, SPARC, SPP2, SUN3, THBS1, TMSB4X, TNXB, TPM4, VCL, YWHAB, YWHAE

Column: 41467_2025_59145_MOESM4_ESM.xlsx-Supplementary_Data_2-Unnamed_9; 41467_2025_59145_MOESM17_ESM.xlsx-Fig_S1k-Only_Ancestral_vs_HC
Genes (61): ACSL4, ADAMTSL2, APOC2, C9, CALR, CAT, CCL18, CD14, CD163, CFHR3, CFHR5, COMP, CORO1A, CRP, CS, CTSD, CTSG, DDT, DEFA1B, ELANE, ENO1, FAH, FCGBP, GAPDH, GOLM1, GSR, HP, HSP90B1, ICAM1, IGFBP2, IGFBP4, IGFBP6, ITIH3, ITM2B, KRT33A, LBP, LCP1, LGALS1, LMAN2, LRG1, LTA4H, MBL2, MMP9, MRC1, OAF, ORM1, OSMR, PIGR, PON3, PSAP, QSOX2, RNASE1, SAA1, SAA4, SERPINA1, SERPINA10, SERPINA3, TIMP1, TKT, TNC, VWF

Column: 41467_2025_59145_MOESM4_ESM.xlsx-Supplementary_Data_2-Unnamed_10; 41467_2025_59145_MOESM17_ESM.xlsx-Fig_S1k-Omi-Sy_v_s_HC_AND_Ancestral_v_s_HC
Genes (7): ANTXR1, CRTAC1, HEG1, MAN1C1, S100A8, S100A9, STXBP5

Column: 41467_2025_59145_MOESM17_ESM.xlsx-Fig_3a-Omi-Asymptomatic_vs_Healthy_Control
Genes (31): ACTB, ACTC1, ACTN1, ALDOA, APOA4, CALM1, CDH2, F13A1, FCN2, FERMT3, GP5, GRN, GSTO1, LDHA, LGALS3BP, MIF, P4HB, PF4, PKM, POTEF, PPBP, PPIA, PRDX1, RAP1A, SERPINA11, SERPINC1, SPARC, THBS1, TPM4, VCL, YWHAB

Column: 41467_2025_59145_MOESM17_ESM.xlsx-Fig_3a-Unnamed_1
Genes (27): ACTC1, ACTN1, ALDOA, CAPN1, CDH2, F13A1, FCN3, LDHA, MIF, P4HB, PF4, PKM, POTEF, PPBP, PPIA, PRDX1, RAP1A, SERPINC1, SPARC, SPP2, THBS1, TPM4, VCL, WDR1, YWHAB, YWHAE, ZYX

Column: 41467_2025_59145_MOESM17_ESM.xlsx-Fig_3b-Omi-Symptomatic_vs_Healthy_Control
Genes (39): ACTB, ACTC1, ACTN1, ALDOA, APOA4, CA1, CA2, CALM1, CAPN1, CDH2, F12, F13A1, FCN2, FERMT3, FLNA, GSN, GSTO1, HBA2, HBB, LDHA, MIF, P4HB, PARK7, PF4, PFN1, PKM, POTEF, PPBP, PPIA, PRDX1, PRDX2, PRDX6, RAP1A, S100A8, SPARC, THBS1, TPM4, VCL, YWHAB

Column: 41467_2025_59145_MOESM17_ESM.xlsx-Fig_3b-Unnamed_1
Genes (41): ACTC1, ACTN1, ALDOA, CA1, CA2, CAPN1, CDH2, F13A1, FCN2, FCN3, FLNA, GP5, GSN, HBA2, HBB, HBD, LDHA, MIF, P4HB, PARK7, PEPD, PF4, PFN1, PKM, PLS3, POTEF, PPBP, PPIA, PRDX1, PRDX2, PRDX6, RAP1A, S100A8, S100A9, SPARC, THBS1, TMSB4X, TPM4, VCL, YWHAB, YWHAE

Column: 41467_2025_59145_MOESM17_ESM.xlsx-Fig_3c-Omi-Asymptomatic_vs_Ancestral
Genes (59): ACTB, ACTC1, ACTN1, ACTR3, ANGPTL3, APOA2, APOC2, C1S, C9, CALM1, CALR, CAPN1, CCL14, CCL18, CFHR5, CPN1, CS, DSG2, ECM1, F13A1, FCN2, FCN3, FERMT3, FGA, FGB, FGG, GP5, ICAM1, IGFBP6, ITIH3, LBP, LGALS1, LGALS3BP, LRG1, MASP2, MBL2, MMP9, MMRN1, MRC1, MYL6, NID1, ORM1, PF4, POTEF, PPBP, RAP1A, SAA1, SERPINC1, SFTPB, SPARC, THBS1, TIMP1, TKT, TPM4, VCL, VIM, VWF, YWHAB, YWHAQ

Column: 41467_2025_59145_MOESM17_ESM.xlsx-Fig_3c-Unnamed_1
Genes (53): ACTC1, ACTN1, ACTR3, APOA2, APOC2, C9, CALR, CAPN1, CFHR5, CS, DEFA1B, DSG2, FCN2, FCN3, FGA, FGB, FGG, ICAM1, ITIH3, LBP, LGALS3BP, LMAN2, LRG1, MASP2, MBL2, MMP9, MMRN1, MRC1, MYL6, NID1, ORM1, PF4, PIGR, POTEF, PPBP, RAP1A, SAA1, SAA4, SERPINC1, SFTPB, SPARC, THBS1, TIMP1, TKT, TNC, TPM4, VCL, VIM, VWF, YWHAB, YWHAQ, YWHAZ, ZYX

Column: 41467_2025_59145_MOESM17_ESM.xlsx-Fig_3d-Omi-Symptomatic_vs_Ancestral
Genes (67): ACTB, ACTC1, ACTN1, ACTR3, ANGPTL3, C1S, C9, CALM1, CAPN1, CCL14, CCL18, CFHR3, CFHR5, CPN1, CTSG, DEFA1B, DSG2, F12, F13A1, FCN2, FCN3, FERMT3, FGA, FGB, FGG, FLNA, GP5, HPSE, ICAM1, IGFBP2, IGFBP6, ITIH3, LBP, LCN2, LCP1, LGALS1, LRG1, MASP2, MBL2, MIF, MMP9, MRC1, NID1, ORM1, OSMR, PARK7, PF4, POTEF, PPBP, PPIB, PRL, PRNP, PSMA3, RAP1A, RNASE1, SAA1, SAA2, SAA4, SERPINA3, SERPINC1, SPARC, THBS1, TIMP1, TPM4, VCL, VWF, YWHAB

Column: 41467_2025_59145_MOESM17_ESM.xlsx-Fig_3d-Unnamed_1
Genes (63): ACTC1, ACTN1, ACTR3, C9, CAPN1, CFHR5, CS, DEFA1B, DSG2, F12, F13A1, FCN2, FCN3, FGA, FGB, FGG, FLNA, GP5, ICAM1, IGFBP2, IGFBP6, ITIH3, LASP1, LBP, LCN2, LCP1, LGALS1, LRG1, MASP2, MBL2, MIF, MMP9, MRC1, NID1, ORM1, PARK7, PF4, PIGR, POTEF, PPBP, PPIB, PRL, PRNP, PSMA3, PSMB1, RAP1A, RNASE1, SAA1, SAA2, SAA4, SERPINA3, SERPINC1, SFTPB, SPARC, THBS1, TIMP1, TNC, TPM4, VCL, VSIG4, VWF, YWHAB, YWHAZ

Column: 41467_2025_59145_MOESM17_ESM.xlsx-Fig_3i-group
Genes (10): ACTB, ACTC1, ACTN1, ALDOA, LDHA, LDHB, PRDX1, TPM4, VCL, WDR1

Column: 41467_2025_59145_MOESM17_ESM.xlsx-Fig_3j-group
Genes (10): ACTB, ACTC1, ACTN1, FLNA, GSN, LDHB, PFN1, PRDX2, TPM4, VCL

Column: 41467_2025_59145_MOESM17_ESM.xlsx-Fig_5a-Unnamed_1
Genes (772): ABCA1, ABCB1, ABCC1, ABCC4, ABHD6, ACACB, ACCS, ACER1, ACER2, ACSM3, ADA, ADAT3, ADH1A, ADH4, ADK, ADO, ADORA2A, ADORA2B, ADORA3, ADSL, ADSS2, AGXT, AHCY, AHR, AIDA, AIMP1, AKR1C1, AKR1C2, AKR1C3, AKR1D1, AKT1, ALB, ALDH16A1, ALDH1A1, ALDH1A2, ALDH1A3, ALDH1B1, ALDH1L1, ALDH2, ALDH3A1, ALDH7A1, ALDH8A1, ALOX5, ALOXE3, ALPI, AMACR, AMPD2, ANGPT2, ANPEP, ANXA2, ANXA4, ANXA5, AOC3, AOX1, APLP1, APLP2, APOA1, APOE, APP, APRT, AQP1, AQP3, AQP5, AR, ARL6IP5, ARSH, ASAH1, ASB2, ASCL1, ASMT, ATF2, ATIC, ATP8A2, ATRAID, AVP, BACE1, BAX, BCL2, BCL2L1, BCO1, BDNF, BGLAP, BIRC5, BMP2, BMP4, BMP7, BRD8, BSG, BST1, CA2, CALCA, CALD1, CALM1, CAPNS1, CASP3, CASP9, CAT, CAVIN2, CCL2, CCL5, CCN2, CCNA1, CCND1, CCND2, CCND3, CCNH, CCR1, CCR2, CD14, CD1A, CD1D, CD33, CD38, CD40, CD79A, CDA, CDH1, CDK2, CDK4, CDK5, CDK6, CDKN1A, CDKN1B, CDS1, CDS2, CDX1, CDX4, CEBPB, CEBPE, CELA1, CERK, CERS1, CERS2, CERS3, CERS4, CERS5, CERS6, CES1, CFD, CFTR, CGB1, CGB2, CGB5, CHAT, CHRM2, CHRM3, CHRM4, CHST3, CHUK, CLEC3B, CLIP1, CLTB, CNR2, CNTF, COL1A1, COL1A2, CPLX2, CRABP1, CRABP2, CREB1, CREM, CRH, CRP, CSF1R, CSF2, CSF3, CTNNB1, CTSA, CTSD, CXCL12, CXCL16, CXCL8, CYB5A, CYBB, CYC1, CYP11A1, CYP11B1, CYP11B2, CYP17A1, CYP1A2, CYP1B1, CYP21A2, CYP26A1, CYP26B1, CYP26C1, CYP2A13, CYP2A6, CYP2B6, CYP2C18, CYP2C19, CYP2C8, CYP2C9, CYP2D6, CYP2E1, CYP3A4, CYP3A43, CYP3A5, CYP3A7, CYP4A11, CYP4A22, CYP4B1, CYP7A1, DAB2, DCK, DCN, DCT, DDIT3, DDX21, DECR1, DEGS2, DGCR2, DGUOK, DHFR, DHRS9, DRD2, DRD5, E2F1, EDN1, EFNA5, EGF, EGFR, EGR1, EGR2, EIF4E, ELANE, ELN, EMP2, ENO2, EP300, EPO, ERBB2, ERRFI1, ESR1, ETS1, FAAH, FAAH2, FABP1, FABP4, FABP5, FABP6, FAM184B, FGF1, FGF10, FGF2, FGF4, FGF8, FLG, FLT3, FN1, FOLR2, FOS, FOXA2, FOXM1, FOXP3, FSCN1, FSHB, FSHR, FST, FTHL17, FTL, FTMT, FUT4, G6PD, GAPDH, GART, GATA2, GATA4, GATA6, GC, GDA, GDF15, GDNF, GFAP, GJA1, GLI2, GLTP, GMPR, GMPR2, GMPS, GNG13, GNMT, GNRH1, GOT2, GPLD1, GPRC5A, GPRC5B, GPRC5C, GPT, GPT2, GPX2, GRN, GSTA1, GSTA2, GSTA3, GSTP1, GTPBP1, GYPA, GYPE, HAS2, HBG1, HBG2, HBZ, HDAC3, HDAC9, HDC, HES1, HNF1B, HNF4A, HOMER2, HOXA1, HOXA2, HOXA3, HOXA4, HOXA5, HOXB1, HOXB2, HOXB4, HOXB5, HOXB6, HOXB8, HOXB9, HOXC4, HOXC6, HOXD1, HOXD11, HOXD4, HOXD9, HP, HPRT1, HPX, HRH2, HRH3, HRH4, HSD17B1, HSD17B2, HSD17B3, HSD17B6, HSD3B1, HSD3B2, HSF4, HSPA4, ICAM1, ICAM3, IDE, IFI27, IFIH1, IFIT3, IFIT5, IFNA1, IFNG, IGF1, IGFBP2, IGFBP3, IGFBP4, IGFBP5, IGFBP6, IL10, IL17A, IL17F, IL18, IL1A, IL1B, IL1RN, IL2, IL22, IL3, IL4, IL5, IL6, IL6R, IMPDH1, IMPDH2, INHA, INHBE, IRF1, IRF9, ISG15, ISL1, ITGAL, ITGAM, ITGAX, ITGB2, ITPA, IVL, JUN, JUNB, JUP, KCNJ2, KDSR, KIT, KITLG, KLF4, KLF5, KLRB1, KLRK1, KMT2E, KNG1, KRT10, KRT13, KRT14, KRT16, KRT18, KRTAP4-6, LAMB1, LBP, LBX1, LCAT, LCN2, LCP2, LEP, LEPR, LHCGR, LIF, LPCAT3, LPO, LRAT, LRP8, LRRC74A, LTF, LYVE1, LYZ, M6PR, MAF, MAOB, MAP2, MAP2K1, MAPK1, MAPK10, MAPK3, MAPK7, MAPK8, MAPK8IP3, MAPKAPK2, MBTPS1, MCL1, MDK, MEA1, MEF2C, MEIS1, MFN2, MGAT1, MGAT5, MGP, MKNK1, MMP1, MMP14, MMP2, MMP3, MMP7, MMP9, MNAT1, MNX1, MPG, MPO, MSX1, MSX2, MTAP, MTOR, MUC2, MYB, MYC, MYCN, MYF6, MYOCD, MYOD1, MYOG, NANOG, NANOS2, NAPEPLD, NAT1, NAT2, NCAM1, NCF1, NCF2, NCOA3, NCOR1, NDUFAF4, NES, NEUROD1, NFKB1, NFKBIA, NGF, NGFR, NKX2-2, NOG, NOS2, NOS3, NPAS2, NPHS1, NPM1, NPR1, NPY, NR0B1, NR2C1, NR2C2, NR2F1, NR3C1, NR4A1, NR4A2, NR6A1, NRGN, NRIP1, NRTN, NT5C2, NT5E, NTF3, NTRK3, ODC1, OGG1, OPRK1, OTX2, PAGR1, PAM, PARP1, PAX2, PBX1, PCK2, PCLAF, PCSK7, PCTP, PDCD4, PDX1, PGK1, PGK2, PHEX, PIGR, PITX2, PLA2G1B, PLA2G2A, PLAAT4, PLAT, PLAU, PLAUR, PLCG2, PLD1, PLD2, PLPP1, PLPP2, PML, PNP, POLB, POLG, POSTN, POU3F4, PPARA, PPARD, PPARG, PPAT, PPIG, PPL, PRDX2, PRKAA2, PRKAR2A, PRKAR2B, PRKCB, PRL, PROK1, PRPS1, PRPS2, PRTFDC1, PSMD2, PTGDS, PTGES, PTGS1, PTGS2, PTH, PTK2, PTPA, RAET1E, RAET1G, RAET1L, RAF1, RALA, RARA, RARB, RARRES1, RARS1, RB1, RBFOX3, RBL2, RBP1, RBP2, RBP4, RDH10, RDH16, RDH5, RELA, RELB, REN, RET, RFX1, RHOA, RIGI, RLIG1, RORA, RORB, RORC, RPL11, RPL37A, RPL8, RPL9, RPLP0, RRBP1, RUNX2, RXRA, RXRB, RXRG, SERPINA6, SERPINE1, SFTPA2, SFTPC, SFTPD, SGPP1, SGPP2, SHBG, SHH, SIN3A, SINHCAF, SLC10A2, SLC18A3, SLC1A1, SLC22A1, SLC22A11, SLC22A2, SLC22A6, SLC22A7, SLC22A8, SLC22A9, SLC25A4, SLC29A2, SLC29A3, SLC29A4, SLC2A4, SLC35A2, SLC45A2, SLC5A5, SLC6A2, SLC6A3, SLC6A4, SLC8A1, SLCO1A2, SLCO2B1, SLURP1, SMAD2, SMC3, SMPD1, SNAI2, SNU13, SORT1, SOST, SOX1, SOX2, SOX9, SP1, SPACA5, SPAG8, SPATA7, SPHK1, SPHK2, SPI1, SPN, SPNS1, SPP1, SPRR1B, SPTLC1, SPTLC2, SPTLC3, SRD5A1, SRD5A3, SREBF1, STAG1, STAR, STAT1, STAT2, STAT3, STRA6, STRA8, STS, SUMO2, SUOX, SUPT20H, SUZ12, SYP, TAC1, TBX5, TBXAS1, TERT, TFAP2A, TFRC, TG, TGFA, TGFB1, TGFB2, TGFB3, TGFBI, TGM1, TGM2, TH, THBD, THBS1, THRA, THRB, THRSP, TIMP1, TK1, TK2, TMEFF2, TMEM11, TMEM179, TMPRSS11D, TMSB10, TNC, TNF, TNFRSF10B, TNFSF10, TNFSF13B, TOP2A, TOP2B, TP53, TPGS2, TPO, TRIM24, TRPC5, TSHB, TTR, TYMS, TYR, UCP1, UCP2, UCP3, UGCG, UGT1A1, UGT1A10, UGT1A3, UGT1A4, UGT1A5, UGT1A6, UGT1A7, UGT1A8, UGT1A9, UGT2A3, UGT2B10, UGT2B15, UGT2B17, UGT2B4, UGT2B7, UQCRB, UQCRFS1, VAX2, VCAN, VDR, VEGFA, WNT1, WNT10B, WNT11, WNT2B, WNT3A, WNT4, WNT8A, WNT9B, WT1, XAB2, XAF1, XDH, YBX2, YJEFN3, ZBTB16, ZFP42, ZNF148, ZNF423, ZNF503, ZP2

Column: 41467_2025_59145_MOESM17_ESM.xlsx-Fig_5b-Unnamed_1
Genes (983): AACS, AARS1, AARS2, ABCA1, ABCB1, ABCC1, ABCC4, ABHD6, ACACA, ACACB, ACADM, ACCS, ACER1, ACER2, ACP6, ACSBG1, ACSBG2, ACSL1, ACSL3, ACSL4, ACSL5, ACSL6, ACSM1, ACSM3, ACSM4, ACSM5, ACSM6, ACSS1, ACSS2, ADA, ADAT3, ADCY1, ADCY2, ADH1A, ADH4, ADIPOQ, ADK, ADO, ADORA2A, ADORA2B, ADORA3, ADPGK, ADPRM, ADSL, ADSS1, ADSS2, AGO2, AGT, AGXT, AHCY, AHR, AIDA, AIFM1, AIMP1, AIMP2, AK2, AK3, AK5, AK7, AK8, AKR1C1, AKR1C2, AKR1C3, AKR1D1, AKT1, ALB, ALDH16A1, ALDH1A1, ALDH1A2, ALDH1A3, ALDH1B1, ALDH1L1, ALDH2, ALDH3A1, ALDH3A2, ALDH7A1, ALDH8A1, ALOX5, ALOXE3, ALPI, AMACR, AMPD2, ANGPT2, ANPEP, ANXA2, ANXA4, ANXA5, AOC3, AOX1, APC, APLP1, APLP2, APOA1, APOE, APP, APRT, AQP1, AQP3, AQP5, AR, ARL6IP5, ARSH, ASAH1, ASB2, ASCL1, ASL, ASMT, ASNS, ASS1, ATF2, ATIC, ATP8A2, ATRAID, AVP, BACE1, BAX, BCL2, BCL2L1, BCO1, BDNF, BGLAP, BIRC5, BMP2, BMP4, BMP7, BPNT1, BRD8, BSG, BST1, CA2, CALCA, CALD1, CALM1, CANT1, CAPNS1, CARS1, CARS2, CASK, CASP3, CASP9, CAT, CAVIN2, CCDC85B, CCL2, CCL5, CCN2, CCNA1, CCND1, CCND2, CCND3, CCNH, CCR1, CCR2, CD14, CD1A, CD1D, CD33, CD38, CD40, CD79A, CDA, CDC42, CDH1, CDK2, CDK4, CDK5, CDK6, CDKN1A, CDKN1B, CDX1, CDX4, CEBPB, CEBPE, CELA1, CERK, CERS1, CERS2, CERS3, CERS4, CERS5, CERS6, CES1, CFD, CFTR, CGB1, CGB2, CGB5, CHAT, CHFR, CHKB, CHRM2, CHRM3, CHRM4, CHST3, CHUK, CLEC3B, CLIP1, CLTB, CNOT1, CNOT10, CNOT11, CNOT12, CNOT2, CNOT3, CNOT4, CNOT6, CNOT6L, CNOT7, CNOT9, CNR2, CNTF, COL1A1, COL1A2, CPLX2, CRABP1, CRABP2, CREB1, CREM, CRH, CRP, CSF1R, CSF2, CSF3, CTNNB1, CTSA, CTSD, CXCL12, CXCL16, CXCL8, CYB5A, CYB5R3, CYBB, CYP11A1, CYP11B1, CYP11B2, CYP17A1, CYP1A2, CYP1B1, CYP21A2, CYP26A1, CYP26B1, CYP26C1, CYP2A13, CYP2A6, CYP2B6, CYP2C18, CYP2C19, CYP2C8, CYP2C9, CYP2D6, CYP2E1, CYP3A4, CYP3A43, CYP3A5, CYP3A7, CYP4A11, CYP4A22, CYP4B1, CYP7A1, DAB2, DARS1, DARS2, DCK, DCN, DCT, DDIT3, DDX21, DDX3X, DDX47, DDX53, DECR1, DEGS2, DGCR2, DGUOK, DHFR, DHRS9, DIMT1, DIS3, DNA2, DNTT, DPH6, DRD2, DRD5, E2F1, EDN1, EEF1E1, EFNA5, EGF, EGFR, EGR1, EGR2, EIF4B, EIF4E, EIF4G1, ELANE, ELN, ELOVL1, ELOVL6, EMP2, ENO1, ENO2, ENO3, ENPP1, ENPP3, ENTPD1, ENTPD2, ENTPD3, ENTPD7, ENTPD8, EP300, EPO, EPRS1, ERBB2, ERI1, ERRFI1, ESR1, ETFB, ETS1, EXOSC1, EXOSC2, EXOSC3, EXOSC4, EXOSC5, EXOSC6, EXOSC7, EXOSC8, EXOSC9, FAAH, FAAH2, FABP1, FABP4, FABP5, FABP6, FADS2, FARS2, FARSA, FARSB, FBP1, FBP2, FGF1, FGF10, FGF2, FGF4, FGF8, FLG, FLT3, FN1, FOLR2, FOS, FOXA2, FOXM1, FOXP3, FSCN1, FSHB, FSHR, FST, FTHL17, FTL, FTMT, FUT4, G6PD, GAPDH, GART, GATA2, GATA4, GATA6, GC, GCG, GCSH, GDA, GDF15, GDNF, GFAP, GJA1, GLI2, GMPR, GMPR2, GMPS, GNG13, GNMT, GNRH1, GOT2, GPRC5A, GPRC5B, GPRC5C, GPT, GPT2, GPX2, GRN, GSTA1, GSTA2, GSTA3, GSTP1, GTPBP1, GYPA, GYS1, GYS2, HAS1, HAS2, HASPIN, HBG1, HBG2, HBZ, HDAC3, HDAC9, HDC, HES1, HINT1, HLCS, HNF1B, HNF4A, HOMER2, HOXA1, HOXA2, HOXA3, HOXA4, HOXA5, HOXB1, HOXB2, HOXB4, HOXB5, HOXB6, HOXB8, HOXB9, HOXC4, HOXC6, HOXD1, HOXD11, HOXD4, HOXD9, HP, HPRT1, HPX, HRH2, HRH3, HRH4, HSD17B1, HSD17B2, HSD17B3, HSD17B6, HSD3B1, HSD3B2, HSF4, HSPA1B, HSPA4, HSPBP1, IARS1, IARS2, ICAM1, ICAM3, IDE, IDH3A, IFI27, IFIH1, IFIT3, IFIT5, IFNA1, IFNG, IGF1, IGFBP2, IGFBP3, IGFBP4, IGFBP5, IGFBP6, IL10, IL17A, IL17F, IL18, IL1A, IL1B, IL1RN, IL2, IL22, IL3, IL4, IL5, IL6, IL6R, IMPDH1, IMPDH2, INHA, INHBE, IRF1, IRF9, ISG15, ISL1, ITGAL, ITGAM, ITGAX, ITGB2, ITPA, IVL, JUN, JUNB, JUP, KARS1, KCNJ2, KDSR, KIT, KITLG, KLF4, KLF5, KLRB1, KLRK1, KMT2E, KNG1, KRT10, KRT13, KRT14, KRT16, KRT18, KRTAP4-6, KTI12, LAMB1, LARS1, LARS2, LBP, LBX1, LCAT, LCN2, LCP2, LEP, LEPR, LHCGR, LIAS, LIF, LIG1, LIG3, LIG4, LPO, LRAT, LRIF1, LRP8, LRRC74A, LSM1, LSM3, LSM4, LSM5, LSM6, LTF, LYVE1, LYZ, M6PR, MAF, MAOB, MAP2, MAP2K1, MAPK1, MAPK10, MAPK3, MAPK7, MAPK8, MAPK8IP3, MAPKAPK2, MARS2, MBTPS1, MCL1, MDK, ME3, MEA1, MEF2C, MEIS1, MFN2, MGAT1, MGAT5, MGP, MKNK1, MLXIPL, MLYCD, MMP1, MMP14, MMP2, MMP3, MMP7, MMP9, MNAT1, MNX1, MPG, MPO, MRPS12, MRPS16, MSX1, MSX2, MTAP, MTOR, MUC2, MYB, MYC, MYCN, MYF6, MYOCD, MYOD1, MYOG, NADSYN1, NANOG, NANOS2, NARS1, NARS2, NAT1, NAT2, NCAM1, NCF1, NCF2, NCOA3, NCOR1, NDUFAF4, NES, NEUROD1, NFKB1, NFKBIA, NGF, NGFR, NKX2-2, NMNAT1, NMNAT2, NMNAT3, NNT, NOG, NOS2, NOS3, NPAS2, NPHS1, NPM1, NPR1, NPY, NR0B1, NR2C1, NR2C2, NR2F1, NR3C1, NR4A1, NR4A2, NR6A1, NRDC, NRGN, NRIP1, NRTN, NT5C, NT5C1A, NT5C1B, NT5C2, NT5C3A, NT5E, NT5M, NTF3, NTRK3, NUDT12, NUDT2, NUDT3, NUDT5, NUDT9, ODC1, OGG1, OPRK1, OR1G1, OTC, OTX2, PABPC1, PAGR1, PAIP1, PAM, PARN, PARP1, PARS2, PAX2, PBX1, PCK2, PCLAF, PCNA, PDCD4, PDE10A, PDE11A, PDE1B, PDE1C, PDE2A, PDE3A, PDE3B, PDE4A, PDE4B, PDE4C, PDE4D, PDE7A, PDE7B, PDE8B, PDPK1, PDX1, PFKM, PGK1, PGK2, PHEX, PIGR, PIK3CA, PIK3CB, PIK3CD, PIK3CG, PIK3R2, PIK3R3, PIK3R5, PIM1, PITX2, PKLR, PKM, PLA2G1B, PLA2G2A, PLAAT4, PLAT, PLAU, PLAUR, PLCG2, PLPP1, PLPP2, PMCH, PML, PNP, POLA1, POLA2, POLB, POLD3, POLD4, POLG, POSTN, POU3F4, PPARA, PPARD, PPARG, PPAT, PPCS, PPIG, PRDX2, PRIM1, PRKAA1, PRKAA2, PRKAB1, PRKAB2, PRKAG1, PRKAG2, PRKAG3, PRKAR2A, PRKAR2B, PRKCB, PRL, PROK1, PRPS1, PRPS2, PRTFDC1, PSMD2, PTGDS, PTGES, PTGS1, PTGS2, PTH, PTK2, PTPA, PXYLP1, PYGB, PYGL, PYGM, RAB1B, RAET1E, RAET1G, RAET1L, RAF1, RALA, RARA, RARB, RARRES1, RARS1, RARS2, RB1, RBFOX3, RBL2, RBP1, RBP2, RBP4, RDH10, RDH14, RDH16, RDH5, RELA, RELB, REN, RET, RFX1, RHOA, RIGI, RLIG1, RNASEH2A, RORA, RORB, RORC, RPA3, RPL11, RPL37A, RPL8, RPL9, RPLP0, RPS15, RPS16, RPS20, RRBP1, RUNX2, RXRA, RXRB, RXRG, SARS2, SEPHS1, SERPINA6, SERPINE1, SFTPA2, SFTPC, SGPP1, SGPP2, SHBG, SHH, SIN3A, SINHCAF, SLC10A2, SLC18A3, SLC1A1, SLC22A1, SLC22A11, SLC22A2, SLC22A6, SLC22A7, SLC22A8, SLC22A9, SLC25A17, SLC25A4, SLC27A2, SLC27A5, SLC29A2, SLC29A3, SLC29A4, SLC2A4, SLC35A2, SLC45A2, SLC5A5, SLC6A2, SLC6A3, SLC6A4, SLC8A1, SLCO1A2, SLCO2B1, SLURP1, SMAD2, SMPD1, SNAI2, SNU13, SORT1, SOST, SOX1, SOX2, SOX9, SP1, SPACA5, SPAG8, SPATA7, SPHK1, SPHK2, SPI1, SPN, SPNS1, SPP1, SPRR1B, SPTLC1, SPTLC2, SPTLC3, SRC, SRD5A1, SRD5A3, SREBF1, STAG1, STAR, STAT1, STAT2, STAT3, STK11, STRA6, STRA8, STS, SUMO2, SUOX, SUPT20H, SUZ12, SYP, TAC1, TARS1, TARS2, TBX5, TBXAS1, TERT, TFAP2A, TFRC, TG, TGFA, TGFB1, TGFB2, TGFB3, TGFBI, TGM1, TGM2, TH, THBD, THBS1, THRA, THRB, THRSP, TIMP1, TK1, TK2, TMEFF2, TMEM11, TMEM179, TMPRSS11D, TMSB10, TNC, TNF, TNFRSF10B, TNFSF10, TNFSF13B, TOP2A, TOP2B, TP53, TPGS2, TPH1, TPK1, TPO, TRIM24, TRMU, TRPA1, TRPC5, TSC1, TSHB, TTR, TYMS, TYR, UCP1, UCP2, UCP3, UGCG, UGT1A1, UGT1A10, UGT1A3, UGT1A4, UGT1A5, UGT1A6, UGT1A7, UGT1A8, UGT1A9, UGT2A3, UGT2B10, UGT2B15, UGT2B17, UGT2B4, UGT2B7, VAX2, VCAN, VDR, VEGFA, WARS1, WARS2, WNT1, WNT10B, WNT11, WNT2B, WNT3A, WNT4, WNT8A, WNT9B, WT1, XAB2, XAF1, XDH, XRN1, YARS1, YARS2, YJEFN3, ZBTB16, ZFP42, ZNF148, ZNF423, ZNF503, ZP2
